Paper: PMC13213619 (part 3 of 6)
Source: Rummagene, which extracts columns of genes from supplementary tables. Genes are given as human symbols even where the study used another organism, and not in the table's order.

Column: NIHMS2161455-supplement-MMC2.xlsx-8_Human_B_cell-pDC_DEGs-gene
Genes (1387): PTCRA, TOMM7, NME2, RPLP1, BCL11A, UCP2, DDX21, OTULINL, DNAJB1, AFF4, SQSTM1, GNA13, MYL12A, SYNGR2, ENY2, RFTN1, H2AX, ACTR3, HSPB1, ARPC3, UBE2D3, MYCBP2, DCK, RIPOR2, CYRIA, TMEM243, SCARB2, RAP1A, BRD4, CD52, ODC1, IFNAR2, KLF3, SNX2, PFKFB2, CIB1, CYSTM1, ST8SIA4, CXCR3, CIITA, GRB2, H1-10, RBM3, STMN1, SERF2, HLA-DQB1, UBC, ZFAND5, RPL23, ATP5F1E, NPIPB5, EEF1B2, PTPN2, RGS1, ATP5MC3, ATG101, PFDN5, RPS6, FAM3C, SDCBP, GNA12, PLD4, CMTM6, KLF13, COX8A, DDX17, EDEM1, NUDT22, RPL9, HSPA9, MOB1B, ID3, SEC31A, RPL3, CAPZB, XAF1, KLF4, ZEB2, STK4, RPL23A, CLIC3, TENT4A, UBB, MBNL1, DDX27, USF2, FUS, BCL7A, CERS6, FCER1G, RPL27, H2AZ1, BST2, A1BG, TNFAIP8, LRRC26, UBL5, KLF6, SPIB, EIF4B, ABHD3, SH2B3, SOX4, TRAF4, COX6C, COPS9, S100A11, UGCG, CD63, GPBP1, GNB1, ELOC, PSMA3, BACC1, GABARAPL2, ARL6IP5, SEPTIN7, CD55, RPL13A, ERLEC1, RPL8, GADD45A, COX5B, PTP4A1, ATM, MT-CYB, SLC66A2, CELF2, MYL12B, CHPT1, ROCK1, EIF4A1, DNAJC1, CD302, POLR1D, SCT, GUK1, ATP5F1B, COBLL1, TLE5, EIF1, RPS26, BIRC3, PRMT9, AKIRIN2, BRK1, MT-ND4L, SEC62, CAPG, SEL1L, UBE2B, ANXA5, NOP56, JUNB, COX7A2, SLC7A5, COX7B, TRIR, NUDC, RPL19, COX7C, SRRM1, SLC25A3, SEPHS1, MAP3K8, BASP1, TAGAP, IFI44L, SERPINB9, SYAP1, TMED10, TPM3, BANK1, METAP2, SH3BGRL3, AKAP9, HSPE1, RAN, RPL4, EEF1G, LAPTM5, HNRNPDL, AREG, ISG15, PRDM1, C6orf62, CCDC69, CALR, ATF7IP, NDUFA2, TFPI, CCNH, TAX1BP1, SEC11C, ST13, ETV3, TCP1, ANAPC16, PABPC4, S100A4, TNFRSF21, NCOA7, HMGN2, RPS5, IQGAP1, COPB1, KLF2, ATP5F1A, CLIC1, RNF130, SNX3, CSF2RB, NFAT5, LAMTOR5, SRP19, VEGFB, ATP6V0C, HLA-DQA2, TCF25, UBE2I, RSL24D1, CLTA, CHCHD10, SELENOF, PDIA6, JUND, MAP1A, TNFRSF1B, SRPRA, EIF3H, TALDO1, MED13L, HLA-A, NFKBIZ, IRF1, MIDN, BCAS4, FCRL1, HNRNPK, VPS13C, ACTG1, PABPC1, TRMT112, PAPOLA, NDUFS6, TOMM20, SNRPN, CCT2, HERPUD1, PNRC1, RPL10, GYPC, NAGK, ARHGDIA, ELOB, LAMTOR4, MZT2B, ZC3H15, EPC1, ARHGDIB, ICAM3, PAXX, RHOG, CCR7, ETV6, HMCES, SAP18, FAM133B, GHITM, APRT, SNRPD2, SERPINH1, CDKN1A, PSMA2, PPP1R10, RBM39, NFKB2, EIF2S2, PRPF40A, AURKAIP1, GSN, RPL26, ALG2, ANP32B, UQCRB, LPXN, SERTAD1, EEF1A1, CYTIP, CD47, SKAP2, GPX4, RELL1, RNASET2, C1QBP, SUB1, AGPAT5, MIF, CHMP1B, TFRC, CCPG1, RHEB, JTB, NDUFB1, RPS2, HINT1, DHRS7, RSRP1, DPYSL2, MS4A1, SPN, SMARCB1, SLC35E1, TSC22D3, RAC1, PLAAT3, RPL36, MRPL20, CREBRF, CSDE1, LAP3, DNTTIP2, CLTC, CREM, RPS3A, SEC61G, IRF2BP2, WTAP, CSNK1A1, NSD3, RPL24, NACA, PTP4A2, CSK, GSTP1, SRSF5, PLAC8, CXCL8, LILRB4, CDC42, TUBA1B, MT-ND1, FNDC3A, RPS23, METRNL, FXR1, TERF2IP, KRTCAP2, SNAP23, AP3S1, HSP90AB1, FNBP4, CALM1, ATP5MC2, SERP1, MXD4, SNRPB2, FABP5, FKBP11, TMEM123, NDUFB11, MT-CO1, DDX24, SARAF, SH3BGRL, DNAJC7, SLC15A4, EIF3A, MEF2C, LSM7, LMNA, DPP7, KHDRBS1, DNAJB4, CHMP4B, PDIA3, RPL27A, AKIRIN1, N4BP2, MED10, RBX1, COMMD6, RPL41, XRCC5, ARLN, RPS27, SEPTIN6, GNG5, PPM1G, LAGE3, MORF4L1, CD24, DNAJB6, OGT, SMAP2, DYNLL1, TGFB1, PPP1R14B, S100A6, PPP1CB, OSTC, TRIM22, RPL5, MYBL2, RPLP0, B2M, ISCU, MAN2B1, NDUFB2, RASD1, UBXN4, TRA2B, ACADVL, MACF1, TXNDC5, HSPA1A, CUX1, HSPA4, NFKBID, RPL18, SFPQ, YWHAE, FBXW5, BAX, AHR, ENTPD7, PGK1, TMED2, RPS16, CD48, ILF2, PYCARD, BRI3, RPS4X, GRAMD1B, BOLA2, SPCS3, ALG13, PTMS, PTBP3, CDYL, SERPINF1, RUBCN, SRSF11, CD81, FNBP1, DRAP1, PARK7, STIP1, CHAF1A, CTSS, RPL35A, PRKAR1A, ARPC5, CD40, KDELR2, PTGDS, PET100, SNRPG, GNAS, SEL1L3, PPP4R3A, LYN, HLA-DMB, ATP5PF, RABAC1, SAT1, PSMB10, NAP1L1, TNRC6B, DNAJB9, BTG2, SPCS1, PDE4B, HNRNPH3, TMBIM4, UXT, KDM5A, SOD1, HIGD1A, ARF1, HMGA1, MT-ATP8, PPM1K, PRDX1, SP100, MARCKSL1, TCEA1, HNRNPA1, MFSD12, CRIP1, CTSH, EID1, SH3BP4, COTL1, EIF4A3, CYCS, NFE2L2, ARID3A, USP36, MYDGF, PSMB3, NANS, SMDT1, SH3KBP1, SMIM3, ATP5F1D, FOS, LGMN, FAU, BCL2, RGS13, TNFRSF17, C19orf53, GDI2, UBALD2, ARF4, RPN2, PTGES3, RPS25, DDX6, AP1S2, RPL7A, RESF1, NRDC, ATF3, NFKBIA, PNN, TLN1, XBP1, PPIA, RPL34, CD164, IFRD1, PRPF38B, GTF2I, EIF4A2, NDUFB8, NIBAN3, KRT10, KDELR1, FAM107B, MRPS6, PPP1CA, LMAN2, RPL35, P2RY6, COX4I1, MAP3K2, CUTA, AHSA1, ITM2C, CD68, HLA-C, CD69, TFEC, MT-ND4, RPS24, PTPRE, EIF3G, ANXA11, RNF11, BZW1, PTPRC, NDRG1, TUBA1A, THBD, IFI6, ARPC4, LAPTM4A, ARL8B, SMG1, TUBA1C, MACROH2A1, FCGRT, JMJD1C, SNX9, NASP, TPM4, SNU13, IQGAP2, NOP10, ARHGAP24, HLA-F, PPIG, COX17, RPL13, PARVB, FBXO34, LSM8, SPON2, UBA52, COX7A2L, IDH3A, HSPA8, NRP1, MAPKAPK2, CCT4, SELPLG, PTPN6, HES4, N4BP2L2, RPL32, NPC2, TMEM50A, COX5A, CORO1A, FTL, SCAF11, RRBP1, SLC25A5, HLA-DRB5, SWAP70, DUSP1, GPR65, MAPK1IP1L, CD99, GMFG, ARF6, RPS19, HMGB1, EEF2, AKAP13, SERINC3, PRDM2, CCT8, STK17B, TOP1, TAPBP, EMC3, CHD1, POLR2L, SIVA1, TOMM6, CD44, PCBP1, UQCRQ, GNL3, ZNF331, IFITM2, DHX36, ANKRD11, ARCN1, GNAI2, C18orf32, RTN4, HNRNPAB, PNISR, PFKFB3, HM13, TRAPPC1, HNRNPD, TMSB10, ELL2, PRDX4, RPL21, C11orf58, PRDX6, TCL1A, SEPTIN2, GCC2, EIF1B, FXYD5, PSME2, CAP1, DIPK2A, DSTN, ANKRD44, P4HB, CCNL1, PCM1, SRSF3, RPS15, FTH1, CST3, COXFA4, SEC61B, CORO7, CTSZ, NINJ1, LY9, ATP2C1, GADD45B, RILPL2, NCF1, BPTF, BCL2L11, EIF3K, RAB11FIP1, SSR1, PRELID1, MSL2, HMGN1, NAPA, NDUFV2, ARID4B, TUT4, ZDHHC17, TMEM14B, SPCS2, VAMP8, RPS6KA4, UBE2D2, YWHAB, TYMP, ST6GALNAC4, NEDD8, TMEM258, RPL39, VIM, SRSF2, CTSC, CCDC88A, RALGAPA1, NR4A3, PKM, ARPC2, ZNF706, ALDH2, PAX5, UQCRH, HNRNPUL1, NDUFB10, ETF1, RBMX, TXNL4A, HLA-DRB1, ERH, PA2G4, MDM4, ABHD15, PSMD7, VASH2, SAMHD1, SLC20A1, RCSD1, POU2AF1, IFIT2, TXNRD1, ACTR2, UFC1, CLEC4C, MUCL1, ZFAT, PAG1, TRAM1, HNRNPH1, SRP14, DNAJA4, ZFP36L2, NR4A1, PDCD4, SPINT2, NABP1, RPL10A, CD79B, IKZF3, NR3C1, PARP14, RPS13, TMBIM6, BID, EMB, RNASE6, RPS8, SMCHD1, COX6A1, CCT6A, SRRM2, PARP1, RPL18A, NIPBL, ERCC1, MT-CO2, JOSD1, SELENOM, MAP1LC3B, GAS6, TSPAN13, EMP3, HNRNPM, CALM2, TAF10, ATF4, NDUFA11, SSR2, OPN3, PTPN1, ATP6V0E1, IGF2R, PHPT1, RAPGEF2, LDHB, M6PR, RPLP2, SUMO2, CHML, NDUFC2, OST4, IL3RA, MT-ATP6, RNASEK, C12orf75, CD4, LPIN1, RPS17, GLIPR1, SLC5A3, NR4A2, POMP, RPS27A, AFF3, PSME1, ATP2B1, PLCG2, TPT1, RASSF5, PPDPF, DNASE1L3, KLF10, ATRX, MANF, NDUFA1, IGFLR1, ARID5B, SUMO3, EIF3M, HNRNPU, DDX18, MTDH, PMAIP1, TACC1, SP110, CHD9, FAM177A1, CD2AP, REEP5, FOXP1, PSMA6, SLC2A3, MS4A6A, PGLS, TUBA4A, GLS, BAG1, ETS1, KTN1, GLA, KIF5B, RPL11, RAB7A, HSP90AA1, RSRC2, SKIL, IRF4, PSMB1, PRRC2C, EIF4E, FKBP4, UTRN, SEMA7A, PSMB9, TYROBP, INPP4A, YTHDC1, CIRBP, SH3BP5, ACAP1, ARPC1B, PIK3CG, UFM1, IER2, SEM1, NUCKS1, BTF3, H3-3A, CD37, SPART, CDV3, CLECL1, MCL1, PTMA, CLINT1, LTB, RPL28, RNF7, PCBP2, RSL1D1, HVCN1, TMA7, MKNK2, TAF7, MBD4, SMPD3, HLA-DRA, PRDX5, PRNP, NOP58, RPL15, JCHAIN, SEC61A1, CCT3, ALOX5AP, SCAMP5, NDUFA13, JAK1, SRGN, PSMD11, RPS12, SF3B2, BRD2, EIF3E, RPL17, DUSP5, QKI, CHORDC1, POLR1F, NOPCHAP1, EGLN3, ROMO1, LAMP5, RBM8A, RPL22, ARGLU1, CD83, STK17A, HSPD1, MAP2K3, MT-CO3, FKBP5, BLK, IRF8, GALNT2, PSAP, GRN, DAD1, RBIS, LITAF, HLA-DQA1, SON, UQCR10, NUCB1, TM9SF3, CNBP, ITGA4, RNF213, SRSF6, CD74, IFI16, SYK, RPS18, KPNA2, TAMALIN, TET2, C12orf57, DDT, RTRAF, NDUFA7, PIM3, TUBB4B, SPTY2D1, RAP1B, ST3GAL5, DNAJC3, BOD1L1, GCLM, CLEC2B, EVI2B, ZNF207, TERF1, HSPA1B, ANKRD37, ENO1, SSR4, SSR3, RPL22L1, PMEPA1, AMD1, CHD2, SYPL1, PHB1, TENT5C, EDF1, ANKRD12, FKBP2, N4BP2L1, FKBP1A, AP2S1, MRPL18, RACK1, NSA2, RPL7, RASSF2, ZFP36L1, CEMIP2, SEPTIN11, MORF4L2, HDLBP, DNAJB11, LUC7L3, CTSD, JUN, ATP6V0B, YY1, RPL36A, LMAN1, RALGPS2, EIF3L, RPL31, RUNX2, SDF2L1, LSP1, ELF1, RGS2, PRKCB, PPP1R15A, UBE2V1, MED26, YPEL5, IER5, POLR2A, COPA, CYBA, HCST, FERMT3, ZFAND2A, SF1, SRSF7, SRP72, CIAO2B, TXNIP, RPL29, PFN1, GZMB, SF3B1, RBM25, HIGD2A, TNFAIP3, VMP1, DDX5, NDUFB4, NOL7, PAIP2, IRF7, NUFIP2, FMNL1, TAGLN2, ARFGAP3, TSPYL2, PHF20, POLR2J3, DDAH2, EIF3F, H1-3, EIF2S3, AHNAK, NHP2, RBM38, ADGRE5, TM9SF2, HSPA6, ZNF787, RPS10, RPL36AL, RNF149, GRSF1, NAA50, FAM53C, PELI1, CYRIB, ATP1B3, TAOK3, MYL6, RPL37A, PDE4DIP, ERP29, RPSA, HNRNPA2B1, BCLAF1, RAB8B, HNRNPC, MAFG, YBX1, SFT2D2, PHEX, MX1, HLA-DMA, NIN, AHI1, CYBB, RELB, CDC42SE2, CBX6, RPL6, PLEK, SCGB2A2, G3BP2, ERN1, PSMD8, ITPR2, ENSA, SELL, EIF4G2, DBNL, NOP53, UNC93B1, SF3B5, SERBP1, FYTTD1, ATP5ME, ARL4C, RPS28, REL, TBCA, ARL6IP1, SLC38A1, TANK, CLN8, LIME1, EIF5, VPREB3, SLC25A6, UQCR11, ATP5MF, LIMD2, PLSCR1, SRSF9, VDAC3, SRSF10, CCDC186, FCMR, EEF1D, TRABD, PSMA7, RPL37, CD53, GTF3A, EAF2, NUCLEOLIN, PEBP1, POLB, JAML, CNOT6L, HLA-DPB1, LDHA, H2AZ2, SEPTIN9, ANKRD28, ARID1B, RANBP2, RHOA, RPL30, ATP5IF1, CCDC59, MALT1, MT-ND3, H3-3B, NUCB2, GOLGA4, TMED9, HSPH1, ID2, EIF1AX, DERL3, SLAMF7, ZMYM2, UPF2, RPL38, IFT57, BHLHE40, LY6E, VPS37B, RALA, KMT2E, ZFP36, HLA-B, NKTR, RPS20, MT-ND5, OS9, PHACTR1, IRAG2, PBX3, HNRNPF, H2AC6, ZC3HAV1, RABGAP1L, CAST, RPL14, THAP2, KDM6B, GRHPR, PPP2R5C, ARID5A, TGFBI, HYOU1, HNRNPA0, RPS21, APEX1, SYF2, TPM2, FCER2, DUSP2, CNPY3, TRIB1, UBE2A, TXN, DDIT4, NSMCE3, CREB3L2, POU2F2, THEMIS2, HSP90B1, RPS14, OAZ1, CCDC50, BTG1, NFKB1, GNA15, GPSM3, PPP1R2, RPS27L, ATP6V1G1, PACSIN1, PPIB, RPS29, BCAS2, RPS3, RAB21, SELENOK, ARL4A, ELOVL5, UQCRFS1, TNIP1, APP, CACYBP, RAB10, TGFBR1, H4C3, CENPC, BAZ1A, DSE, CTSB, YME1L1, LGALS1, CD79A, SLC7A11, EIF3D, PLP2, MOB1A, RPS7, HNRNPA3, MAN1A1, MICOS10, CAT, YWHAZ, TRAF1, GABARAP, ARHGAP18, RAC2, MARCKS, CFLAR, ACTN4, DEK, RBM4, IDI1, CAPZA1, CORO1C, RNMT, ATP6V1F, ZBTB18, DDX3X, CDC37, MZB1, MEF2D, UBE2J1, HSPA5, HLA-DPA1, TMEM59, P2RY14, COMT, RTF2, EIF2AK4, HMGN3, WSB1, RHOH, USP15, UBE2S, EZR, SBDS, CCNI, TTC3, CANX, CKS2, RPS15A, GGA2, TNFRSF13C, IKZF1, CDK2AP2, DBI, SMARCA5, SELENOH, B4GALT1, CFL1, RBM17, SCAND1, RPS9, VCP, SET, SELENOS, MT-ND2, OFD1, SERINC1, NDUFS5, RASGEF1B, SLC43A3, DAZAP2, STX7, DNAJC8, DNAJA1, BANP, SOCS3, SUPT5H, RPL12, LDLRAD4, NPM1, ITM2B, CD22, TMSB4X, CHCHD2, SLC38A2, RPS11, MTPN, PRXL2A, VAPA, ITSN2, CXCR4, SMIM14, SIDT1, SPAG9, PRP4K, GAPDH, LLPH, TRA2A, HIVEP1, LRRFIP1, POLD4, FOSL2, SULF2, IDS, FOSB, LILRA4, SELENOT, TAF1D, BCL2A1, TCF4, FBXW11, FCHSD2, SLC3A2, ISG20, UBXN1, COX6B1, ATP5MJ, COPE, LMO2, ACTB, STAT1, ATP5MK, XRCC6, CLK1, ATP5MG, SKP1, ADAM28, MPEG1, EIF5A, TIMM13, ABRACL, CYB561A3, HCLS1, SNRPB, DEDD2, GPR183, LCP1, WASF2, H1-2, CBX4, HLA-E

Column: NIHMS2161455-supplement-MMC3.xlsx-3_Rat_CD4_DEGs-gene
Genes (1291): CSRP1, LMAN2, COX7C, ITGAE, ASGR2, IPMK, RFC3, KMT2E, GLTP, PPP1R12A, YWHAB, TOMM5, RABAC1, RTN4, MCM3, DNAJB11, BIRC5, WSB1, ATP6V0E1, ATP2B1, SNRNP27, RPL36A, NOP10, DERA, CUTA, CYBA, PSTPIP1, MRPS23, HMGB2, PTPA, GNPDA1, JAK1, SIN3B, CHMP2A, CD28, RBBP7, PSMA5, LAMP2, NFIL3, RNF7, TNFAIP8, RPL26, EIF2S2, RSBN1L, DERL1, PPM1G, CLPTM1L, GNAI2, REEP5, GNPDA2, LAT, TXNIP, GNAI3, NAA38, PSMB7, LSM8, SLBP, RAB11A, SDF2, JTB, WDR26, TXNDC17, DDOST, EIF2S1, HNRNPL, MT-ND1, RPS10, ANXA2, RAB21, RPL35, NANS, CNBP, PPP1CA, ATP1A1, MT-ATP8, SNRPF, TCERG1, CHTOP, PDCD6, LSM7, HS3ST1, MT-ND5, PPIG, COX5A, RAMP1, SSR1, MAPRE1, NONO, MED21, CRIPT, MEA1, SERBP1, SSR2, IFNGR1, DRAP1, PPP1R10, SELENOF, PSMA7, RPS18, EZR, DUSP2, PRDX6, BEX3, SF3B2, MRPL13, DYNLRB1, DUSP5, S1PR1, PRNP, PEBP1, EEF2, MYO9B, ZFAND6, FKBP2, TACC3, TPST2, BTG2, TENT5C, IFI27, CANX, SUGT1, HCST, TAF3, ZNRF2, KLF13, CYTIP, SMC3, HNRNPF, FYB1, HMGN2, DNAJA1, CIAO2A, LRRFIP1, PGLS, RPS25, PRDX2, SCAND1, SNRPA, CKS2, MAGOH, ARHGEF1, MT-ND4, CDK1, HEXIM1, EIF3B, MAFG, OTULIN, CCR6, ATP5MK, BLK, SMIM3, TAF10, SKAP1, LY6E, CMPK1, RPLP0, DAZAP1, MXD4, TMBIM4, MYL12A, SH2D2A, ARPC5, POLR2G, SELL, ANKRD12, RPL7, DENND5A, SEC62, RPS16, GOT2, ELAVL1, ST3GAL4, MYO1G, HDAC1, RANBP2, HIKESHI, ATP5MF, CALHM6, DIAPH1, CTSW, ZC3H12D, IRAK2, LEPROTL1, ATP5MG, RPS28, JUN, PTPRC, TTC39C, CHRNE, PTMA, EIF4E2, FIS1, CD83, LGMN, FKBP4, MDP1, COX5B, MRPS33, FTH1, NPM1, GLOD4, SNX20, TNFRSF1B, MATR3, AASDHPPT, C1QBP, IL21R, COX6A1, RPS17, CXCR4, JUNB, COX8A, EPRS1, RPS11, PAPOLA, STRAP, LEF1, CWC15, FKBP1A, ANP32E, RPS3, RASSF3, SNRNP48, ATP5PD, ATP5F1B, TSPO, STX11, NDUFV1, UCHL5, UBE2N, MRPL20, SLC25A39, PSMD13, LSM3, TBC1D15, PIK3R1, MRPL14, OAZ1, TIAL1, RHOA, TUBB2A, PPIAL4D, ITGB8, SOD1, OCIAD1, PSMB2, CD69, MIER1, SAPCD2, SSR3, CORO1A, PDIA6, COX6C, ANAPC5, ZNF106, ERO1A, ANAPC11, ARL5A, COX17, SRSF7, ATP6V1G1, FKBP3, RPS27A, CD7, FHL2, SDHAF1, AARSD1, MSN, NME2, UQCRFS1, RAB3IP, YPEL3, TNRC6A, UQCRQ, ARF6, GLMP, SMAP1, IL2RG, KCNN4, EML4, PDE4D, U2AF1, RPL22L1, SAR1B, RAB10, YBX3, DOK2, BAZ1A, JAML, TOP2A, ATP5PF, AP2M1, PPP1R11, PRXL2B, ANXA6, PRKAR1A, ODC1, CHCHD1, RPA3, RPS15A, EEF1G, TFRC, RPL5, PURB, FAM162A, SNRNP70, GUK1, MAP1LC3B, MBNL2, TOMM6, ANAPC13, ZC3H12A, PABPC1, AK3, CNPY2, LPXN, TMSB4X, DPY30, SNRPE, IER5, BIRC3, RORA, TNFRSF14, NRP1, PLK3, DDX39B, YWHAQ, ACP5, MRPS14, RAB11FIP1, FDPS, NUCLEOLIN, MACF1, FCMR, VAMP4, MRPL52, PSMA4, ZWINT, EIF4A3, ID2, IVNS1ABP, RAPGEF6, ELOC, LAPTM5, S100A10, NEB, PITPNA, NDUFA12, TOMM20, HSD17B10, RNPS1, TK1, HNRNPA2B1, GADD45G, SGK1, GDI2, PCMTD1, RAB8B, PPIB, CYCS, PFN1, NDUFB6, TIMM23, SDF2L1, CST3, ITM2B, POLR2F, MCM5, RBM8A, ATP5MC3, TGFB1, PRDM1, ALDH2, SH3BGRL3, IL2RB, HSPE1, SMOX, SARAF, RPL36AL, ACTG1, SPINT2, CAPZB, CTSD, RPL36, SLFN5, MRPS21, PSMD11, MRPL23, RBM3, TFDP1, CALR, NDUFAF8, VAPA, NABP2, NDUFA2, ITGB7, PSMA1, CAP1, HINT1, S1PR4, ALYREF, MYL6, GNB2, PSMA2, SFR1, TKT, DDX3X, WDR1, LIG1, HSPA1B, HIF1A, RPL12, CAMK4, ID3, FOXP3, NRBP1, RTN3, ATP6V0C, TNFRSF9, ATP5F1D, EMD, PSMB6, RPL34, GMNN, PNN, COTL1, CCT8, YWHAE, MIEN1, ARHGDIA, ETS1, MXI1, EVL, PRDX5, RAD23B, BCL2A1, CD2, UBE2A, UBE2S, ZCRB1, CTBP1, MPC1, MBD2, TRA2B, PSMD7, DBI, CDKN1B, TMEM14C, PMEPA1, SPCS2, RPL3, ANXA4, YBX1, MT-CO3, NDUFA5, VDAC2, CSRNP1, RGS10, ZFAND5, CYC1, CSTB, RPL39, ARHGAP9, EEIG1, PPP1R14B, SUCLG1, NT5C, SMCO4, PGK1, PNISR, NDUFV2, DAPP1, SUMO1, PSMD12, CTLA4, ZYX, FXYD5, ZFP36, SSR4, CITED2, ARF5, CTSC, SERTAD1, SIT1, SAP18, UQCRC1, CKS1B, GAK, ISG15, SMC2, GNL3, FAM107B, CALM2, STOM, PSMB9, SRFBP1, IL4R, ATP6V0D1, PPP4C, PSMC5, BAG1, LYSMD2, RANBP1, NUDT5, TPMT, GDA, ABCF1, LGALS1, PTPRCAP, ALDOA, RPL23A, CHD4, RTRAF, PIN1, NDUFB3, HSPH1, CFAP20, CRIP1, RPL11, EIF4H, PSMC1, ZFP36L1, CD63, TMPO, TANK, TMED2, MTDH, CD81, RPS2, CMTM7, DHPS, SH3GLB1, NAP1L1, TXNL1, AAMP, RPA2, NDFIP2, CTSA, NDUFC2, LMBRD1, NDUFAB1, RNASET2, ARPC4, PSMD2, TMED9, TCP11L2, TIMM13, H3-3A, MYD88, LAGE3, ITK, CCM2, ITM2C, ACADL, RAMP3, RGS1, LGALS3, GNB1, TXNRD1, CFL1, PLAC8, SNRPB, STMN1, PARK7, NDUFS2, PPP1CC, SDF4, RRM1, SRSF6, RPS29, RPL10, VCP, NDUFB8, CORO1C, DDT, SEC11A, APBB1IP, NDFIP1, GIMAP5, CDV3, IFRD1, SLC25A5, MOB3A, MCM6, CISD1, HAT1, MRPL54, SESN3, BZW2, RBM17, RPS3A, SMIM14, MKI67, CD44, RPS8, TNFRSF4, MALT1, PRMT1, SLC3A2, PDHA1, IMPDH2, CACYBP, HNRNPAB, GTF2B, RBM38, CCDC124, CCT6A, SHISA5, NFKBIB, SMC1A, ATP5ME, AURKB, FASLG, SNX6, BTG1, IFITM1, PSMC4, H2BC12, LIME1, SDCBP, KLF3, CD40LG, NUDT4, SCARB2, SLAMF1, PSMA3, ACIN1, LYAR, IL33R, UQCR11, AHNAK, SUSD6, SRP19, RBBP4, NDUFS4, PSMC3, MDH2, ATP5IF1, DCUN1D5, RAC2, RPL13, GIMAP4, CDK2AP2, RGCC, RHOH, TUBA1B, JUND, BANF1, PSMD3, SLC38A2, GSTM1, PRPF40A, SWI5, SATB1, UCP2, ETFB, MICOS10, PSMD6, RABGGTB, CSNK2B, LSM2, COX7A2, RASGRP2, CREM, CCT3, TRAF1, RFC4, CDKN1A, RPS27L, TMEM134, SNRPC, TMED10, HYPK, ADAM19, FAM89B, IAH1, MLF2, GRAMD1A, ATP5PO, METTL9, ABRACL, LCK, NEURL3, SLC25A4, ATOX1, CD82, THOC7, RAF1, HADHB, GATA3, ICAM1, LDHA, ENTREP3, PSMB3, CHIC2, RNH1, RPS23, DNAJB1, TIPARP, NDUFS7, EIF3L, STK17B, RPL17, IFITM2, MCM7, NAP1L5, SEC11C, RILPL2, RPL41, SCP2, BATF, SAMSN1, RANGAP1, PNRC1, PFDN4, HMGN3, RBX1, IDH3G, CCNL1, PSMB10, GOT1, PRP4K, NFKB1, GLRX3, TAGAP, BSG, HSPA8, RPL28, PHB1, ATP1B3, CARHSP1, EZH2, TMEM256, CNP, YWHAH, NDUFB2, BOLA2, RHOB, TPR, TMED4, MRPS25, TMA7, TRIB2, UBE2J2, SEC61B, SRP14, RER1, GM2A, GHITM, SAT1, ADSS2, ST13, TSC22D3, SPIN1, TUBA1A, SRI, NDUFA13, PON2, LAPTM4A, SMC4, ROCK1, SUMO4, NAA15, NOTCH1, AKR1A1, DNAJC9, OSER1, CSNK1D, RPL27A, CD3D, P4HB, RPS21, LAG3, NUS1, SMC6, SPC24, ABHD17B, TAF12, CLIC1, TRAF4, UQCR10, RPN2, NR1D1, KLF9, CDC123, ATP5F1A, RIOK3, TRAT1, S100A6, PSMD8, GAPDH, TNIP1, TCP1, CDC42SE2, MRFAP1, ARL6IP1, COMMD1, SMAD7, VPS28, GSN, ELOB, PSMA6, SRSF3, CPE, TMSB10, GRK6, IZUMO1R, TLN1, COXFA4, LMNA, RWDD1, SRSF5, ZC3H15, GNG12, MMD, TOX, ARPC3, ARHGDIB, SACM1L, G3BP1, UBE2K, ORAI2, ARRDC1, PTGES3, H3-5, NOP58, RPS7, MRPL17, CD99, AMD1, PSMD1, BLOC1S1, RPL18A, IL2RA, UQCRC2, DUSP1, SEC61G, MT-ND4L, RPL6, NCOR1, NFKBIA, DCTPP1, FABP5, PHLDA1, EIF3D, TUBB4B, MT-ATP6, PAICS, N4BP1, ARL6IP5, ENO1, TUBB, ATP6V1E1, DNAJB4, IRS2, ANXA1, TAGLN2, ARL5B, PHB2, PPP1R15A, PRDX4, TXN, MAX, RCSD1, ATP6AP2, COPS9, SMARCE1, ARHGAP15, SNRPD3, NSMCE4A, TMEM123, VDAC1, HSP90AA1, ZFP36L2, TECR, NDUFA8, ARF4, SRRM2, RPL9, SRGN, UBD, TGIF1, FILIP1L, NUTF2, SNRPD2, GOLGA7, DAD1, COX7B, UBC, NDUFS5, EMC10, LDLRAD4, ATP5MC1, CD53, RPL32, DDIT4, KGD4, ATP6V1F, RHOF, NARS1, COPE, EIF5A, PHGDH, NUCB1, DTYMK, PRIM1, NDUFB11, SDHD, KLF6, AIF1L, RPS19, ENTPD2, SYAP1, RPL31, SRP9, LSM5, RPS27, SNRPG, HCLS1, RPL37A, MRPL45, FTL, PTPN22, NDUFB4, DNAJC2, CDC42EP3, AZIN1, BCL7C, DUT, GLRX, RACK1, ZAP70, RAN, MTCH2, PSMC6, IL17A, CEBPB, GPX4, NUCKS1, SUB1, FNTA, CDKN3, AKT1, SQSTM1, PSMD14, MED10, CENPW, PLP2, RALBP1, IKZF3, SRRM1, MANF, PKIB, NINJ1, SNRNP25, EIF1, CD27, MVB12A, PDAP1, MAP4K1, STK39, TMEM208, KLF4, SLC2A1, SIVA1, IDI1, PLAAT3, TXN2, GABARAP, SF3B5, PPM1B, LIMD2, HSPA4, EIF4B, GRINA, CALM1, OSTC, HDGF, DYNLL1, TNFRSF25, UFM1, SIK1, FOXP1, RPS15, UBA52, EFHD2, CTSZ, SPTY2D1, S100A11, MTCH1, COX6B1, EMP3, NDUFB7, PA2G4, GNG5, EEF1A1, GNA13, MT-ND3, PPIA, APRT, PDIA3, RAC1, SMAD2, RAP1A, FOSB, HNRNPA1, TMEM50A, COPS5, BRD1, ARPC1B, PLPP5, EIF3C, CD74, PDCD4, MAPKAPK2, TPM4, TCF25, NDUFB9, NIBAN1, RPL30, NDUFA9, RALY, OSTF1, RPS6, TNFRSF18, MRPS6, COPS6, GRB2, PYCARD, PI16, ELF1, MT2A, NFKB2, AKAP13, RPS20, LCP1, NEDD9, MT-CO1, CLDND1, DNAJC3, RAB2A, TOB1, ECH1, MT-ND2, HNRNPD, RARA, LSM4, ABHD17C, GSTP1, IFI30, B2M, CDC5L, AKIRIN2, PSME2, VIM, GSK3A, PRPF19, WAS, NFKBIZ, CHD2, AK2, STOML2, CD247, NAP1L4, FGL2, DDX39A, PTMS, LSP1, PTTG1, NEDD8, H2AZ2, ANP32B, CAPN2, CYRIB, UBE2E3, GIMAP7, PAFAH1B1, CD6, HIGD1A, SIRT2, MRPL27, TRAM1, UBE2L3, NCF4, ERH, NUDT21, NUDT2, PRR13, FAM241A, TUBA4A, RSRC2, CCNI, AHCY, ATP6V0A1, NSD3, CD9, EIF4A1, SLC25A3, CFLAR, TPRG1L, PSMB5, CAST, CENPM, RGS2, SPCS1, ATF3, CBX3, MYL12B, MTHFD2, NXT1, PXDC1, EDF1, CLINT1, DDX5, PSMC2, MT-CO2, CCS, SAR1A, BST2, SPTSSA, MT-CYB, CDCA8, ACO2, CISD2, BRK1, TAP1, MRPL18, EED, PCNA, GNG10, PHF5A, CD200R1, BCAT1, VBP1, COMMD4, DNAJC8, SEC63, DEK, HSP90B1, BCAP29, CD3G, SON, MDH1, SUPT4H1, GRAP, UBL4A, NAA20, CDK2AP1, H3-3B, UBE2C, SUMO3, CD3E, HNRNPUL1, PGAM1, SPG21, SNX2, SCPEP1, GABARAPL2, EEF1B2, CCT2, TDG, ACTB, WNK1, WDR83OS, VDAC3, DBNL, PSAP, PSIP1, SERF2, TALDO1, ARPP19, BTRC, NOL10, HNRNPA3, TMBIM6, CAPZA1, GADD45B, MIA2, ELL2, CTSB, UBL5, REL, CMTM6, UFC1, NME1, CLTC, CTDNEP1, CBLB, SERP1, HECA, SSRP1, DNAJC19, RPL14, RPLP1, RNF145, FGFR1OP2, TEX261, DDIT3, POLR2J, AFF4, OLA1, NDUFS8, NPC2, ARPC2, PMF1, CCND2, IRF1, MPC2, SNRPA1, PRDX1, ARPC5L, ARHGAP45, SELENOH, SDHB, GABBR1, RPSA, MRPL12, REXO2, SOCS1, HERPUD1, STX6, GPI, HSPD1, ACTR3, TESC, NR4A1, B3GNT2, PDCD6IP, CALM3, HSPA5, CDC42SE1, CRLF2, SMPDL3A, MAN1A1, AP2S1, MRPS15, MAN2A1, AVPI1, HNRNPU, TAX1BP1, ITGB1, NDUFA11, STAT3, CAPG, GNA15, GRN, RFC2, TP53, HAUS4, RPL29, RPL4, USE1, SEM1, LBH, S100A4, RPL23, MRPS12, SNRPD1, UBE2M, DNASE1L1, DHFR, SNAPC1, JPT1, NDUFB5, TEX264, PICALM, TAPBP, FUCA1, NASP, ICOS, PNRC2, PHPT1, H2AX, GPR183, DKC1, DYRK2, PDCD1, GPX1, POLR2E, PPIL1, RPS24, TPM3, GADD45A, CD80, HSP90AB1, LRP10, DNAJB9, MAT2A, LCP2, FOS, GPBP1
